Paper: PMC8889290
Gene lists read by software from the paper's tables and supplementary files (Rummagene). Names were converted to human gene symbols, whatever the organism studied; row order is not kept.

Column: keab721.nxml--Possible_function_associated_expression_profile
Genes (5): ID2, LYVE1, S100A12, TREM2, ICAM1
